Paper: PMC4543063 (part 1 of 2)
Source: Rummagene, which extracts columns of genes from supplementary tables. Genes are given as human symbols even where the study used another organism, and not in the table's order.

Column: mmc2.xlsx-SI_Table_1-SI_Table_1_HSV_induced_changes_to_protein_palmitoylation
Caption: proteins, e.g. isoforms (Cox et al., 2011), and the complete datasets are summarized in **Tables S1**  Table S1. HSV-Induced Changes to Protein Palmitoylation
Genes (1217): SEPTIN7, EFTUD2, VAT1, RBBP7, RPL38, AKR1A1, OCIAD1, GBA1, GPR39, RSL1D1, SLC16A3, SAE1, EIF3J, LAMP2, MT-ATP8, CKAP5, LMNB1, AGPS, GNAI2, DEK, RPS12, TUBB6, RPS18, STX12, VKORC1, UQCRQ, SFPQ, JAG1, TMX3, YWHAB, HEXA, C1QBP, COPA, ALG1, PPM1G, AP2A1, CDCP1, CLPTM1, LMAN1, VAMP3, PRPS1, EIF3M, CLIC1, DDX5, CTTN, NUP205, RPL15, LAYN, FTH1, COXFA4, STEAP3, BAX, PTRH2, SUCLG2, IARS1, M6PR, TNPO3, AP2A2, TUBB, MYDGF, ANP32A, LONP1, TNPO1, PDHB, DNM2, EIF4G1, AP3D1, HNRNPU, MAT2A, HDGFL2, HNRNPM, SLC11A2, FSCN1, LRP8, UBA1, PRDX6, PRNP, VAMP4, RPLP2, STT3A, RPS25, SCAMP2, CALHM5, GOLGA7, PELP1, TRAM1, NOC2L, MCOLN1, EIF3F, HSD17B4, IGF2R, ZC3H4, RPL32, BZW1, RPL18, PYCR1, SPRED1, GART, GLG1, SCAF1, ENTPD4, CUL2, CYRIB, DSG2, RO60, LMAN2, SLC7A5, ARHGAP18, USP5, CAPZA1, TPM3, RGS20, CD59, CCT3, RPS29, CNN3, REEP5, HSPA8, HEG1, MAVS, RPL5, TMEM179B, ATXN10, ANXA6, HM13, FHL2, OGDH, GATD3, TSPAN5, BZW2, PSMC1, UQCR10, PSMA3, HNRNPH1, RETSAT, G6PD, PFKP, GNAI3, PNP, TM9SF4, PIP4P2, ATP6V1A, MRPS23, SLC16A1, ACADSB, ACADVL, ZDHHC16, SPART, APH1A, CYC1, TMEM181, NANS, GALNT2, RPL27A, VDAC1, RPL12, GPR108, PRDX2, HRAS, YWHAZ, SLIRP, NDUFA9, GNA11, ACACA, GALNT1, PGK1, AARS1, CUTA, KHSRP, PCCA, NRM, TUFM, DTYMK, ELOC, PSMD8, PPA2, EPRS1, SCAMP3, IARS2, MAGT1, TPD52L2, SCARF2, STOM, RPL28, NAA15, MGST3, RPL21, ATP5PB, SPRY4, MBOAT7, CD44, GSTO1, RNPEP, NAPA, DLST, ESYT2, LARS1, RPS27L, CNN2, CLIC4, CRTAP, GHITM, RECQL, KPNB1, MSN, ANP32B, FAM234A, RPL35A, RPL7, ADAR, PSMA1, TXNRD1, FKRP, PTTG1IP, ATP2B4, PSAP, OSBP, PAPSS2, LUC7L3, ACLY, SNX2, DPY19L1, FAS, RPL19, PLOD2, ACTR2, SEC24D, PSMD11, UBA2, SLC2A1, NPEPPS, RPL36, CARS1, ANTXR2, SLC1A5, CCT5, PAICS, ALDOC, AKR1B1, CCT2, CD99, CALU, HSPH1, RAP2B, NAGK, PCNA, PLXNB2, RAP1GDS1, MYOF, LANCL1, BCAP29, CD63, NCSTN, PRMT1, MAP2K2, ITM2B, LDHA, RFT1, POFUT1, SRI, SLC6A8, TRAM2, AP2M1, LPCAT2, ECPAS, RPS16, STX1B, ATP6V1H, NDUFV1, FASN, PSMC4, RPL27, LRRC59, ZMPSTE24, NDUFB4, ARPC1B, RPL13A, VTA1, SVIP, CTNNB1, RPL11, HMGB1, LEMD2, PSMA2, TMEM43, ILF2, EEF1D, GBP1, TMEM115, HSPA5, H3C15, HSDL1, NPC1, KIAA2013, HNRNPUL1, OGFR, STIP1, AP1AR, CDC37, ANXA3, DPM3, EEF1E1, GSTK1, LTA4H, PGM2, MATR3, EPHB4, RDH11, SLC17A5, ACTN4, B4GALT1, RTN4, TXN, MCM6, CCNY, SLC25A6, RPS23, PEX11B, ETFA, PHGDH, ADSL, CYP51A1, TMBIM1, CTDSP1, GLB1, UBE2I, AUP1, KLC1, RPS15A, ILF3, TBCD, GPS1, GMPS, RPL7A, NACA, COPG1, TMPPE, SRRM1, HINT1, MPDU1, CTXN1, EEF1G, TRAP1, INPP5A, RBM39, EIF3A, ACAT1, CD70, RFC3, RPS9, JAM3, SAMM50, TMED1, GFUS, DYNC1H1, KPNA2, HNRNPC, CXADR, RAB10, ANXA4, XRCC5, THRAP3, VAPB, GPRC5A, SLC25A24, SYNGR2, TRAPPC3, PITRM1, SLC25A4, API5, BASP1, VANGL1, ACSL4, RPL18A, LETM1, RAD23B, VCL, CPD, HLA-C, KARS1, ACTR3, PSMD2, GBF1, FEN1, LRPPRC, PDHA1, PLD1, GDI2, RANGAP1, PICALM, RUVBL2, CAMK2D, RPS4X, RPL23, ENO2, ADAM17, TUBB3, ANXA11, CD46, SLC25A5, RFX1, PAIP1, CMTM3, CSE1L, BCLAF1, COPS5, SNX6, RPL34, F3, COPS2, FAM219B, TMED7, RPS27, BCAM, MT-CO2, IMPDH2, AGPAT1, MRPS27, S100A11, ARCN1, STX8, GAPDH, RPL14, TECR, IMMT, TMEM192, PSMB6, TTYH3, ATP13A3, RNF167, EIF5, AGK, PGRMC2, ATP5PD, RPL10A, RAB21, SLC41A1, USO1, RPL24, CSRP1, SLC6A6, IDH2, SHMT2, PTK7, RAB7A, SLC38A1, DPY19L3, SEC61A1, EIF3I, SLC61A1, VAPA, UCHL1, SLC25A22, MARCKS, MCCC1, PDCD6IP, STARD3NL, MTDH, SNU13, YES1, CMPK1, EFR3A, ABCE1, TMEM63A, RNH1, RTN3, CTNND1, ESYT1, ABCC4, NDUFB10, PDLIM5, KRT18, IQGAP1, SFT2D3, TNFRSF10A, RHBDD2, FLNB, GNPAT, SRRT, PYCR2, SLC25A3, RPL29, NAP1L1, XPO7, S100A16, PPIB, HDLBP, LAMP1, SNRPD2, RPL6, CD276, EIF4A3, ZDHHC13, EIF4E, ERGIC2, SRRM2, MT-ND5, THY1, PSMA6, CCT4, RPS2, TMEM63B, SCAMP1, SERPINH1, ZDHHC3, DDX21, PSMC2, AP3B1, GOT2, HSDL2, STT3B, DPYSL2, TMEM245, GCN1, NCKAP1, CD81, RRBP1, NMT2, EXTL2, EIF2S2, POMGNT1, SF3A1, TMEM184B, MMP14, HSPD1, ZDHHC18, EIF3E, HNRNPL, SLC38A2, RRM1, ANTXR1, KIAA0319L, ATIC, ANXA7, ATL3, RAB34, CPT1A, SUGT1, EZR, HADHA, NNT, STK16, OLA1, RPS8, SOD2, TSPAN6, IL6ST, SLC9A7, ALDH7A1, PRDX3, SDHA, ENO1, PFKL, PDIA4, AMIGO2, ATP2C1, SHISA2, EIF2S1, CAPNS1, XRCC6, PPP1CB, NUP93, TCP1, HSP90AA1, AP1M1, PPP4R2, NCEH1, ETHE1, RPL17, FLNA, GFPT1, SSB, SEPTIN9, MAPRE1, CS, PLSCR3, STX4, HARS1, MDH1, RPL35, RGS19, AIFM1, PTDSS2, RPL13, PRPF19, NARS1, ERGIC1, GORASP2, RPN2, RPS3, SLC39A6, FKBP10, SLC25A10, SYNCRIP, TMEM14C, PRPF6, GNAQ, ACOX1, RAB5C, LDHB, SKP1, DDX17, CLTA, APEX1, TMEM87A, P4HA1, UQCRC2, RACK1, CANX, NAT14, CCT7, CUL4B, RPS19, PI4K2B, RPL30, TAGLN, CAP1, LMNA, DDX1, RHOB, AHCY, MTCH2, FUS, EGFR, DHX15, TMEM41B, PGD, COTL1, DDX6, ECE1, BSG, NPM1, SLC3A2, YBX1, TMEM50B, LAMTOR1, SLC35B2, SIDT2, KIF5B, PHB2, AP1G1, UBE2L3, PKM, ACOT9, CCT6A, CD82, SPCS2, TOMM34, CYBRD1, ARPC3, IPO7, SPTBN1, STX6, PSMA7, SEMA7A, CLCN6, ARPC2, CORO1C, TMEM59, PLIN3, MPRIP, PLAUR, PRDX5, TMEM11, ATP11B, ALDH18A1, MYL6, PACC1, PSMB2, PPP2R1A, NUP155, CAPN2, TNFRSF12A, ADSS2, DAGLB, HSPA9, SFXN1, PROCR, OCIAD2, PSMD14, SEPTIN11, CAV1, SOAT1, MBLAC2, CHIC2, PA2G4, PACSIN3, CLGN, EIF4A1, YARS1, GPI, RFTN1, SLC19A1, MRPS34, ETFB, SDC1, MLEC, TMX4, CPNE3, RANBP2, ITGA6, NUCLEOLIN, SFXN3, CDK5RAP3, HSD17B10, GNA13, IST1, CAT, MYH9, STRAP, MFSD6, EPHB2, GSTP1, LMO7, ZDHHC2, NQO1, PCYOX1, SNAP23, AGPAT3, TRIM28, EPHX1, EHD1, GALNT10, VDAC2, RPS20, ITGA3, MOGS, RAB8A, LXN, TM9SF2, PRP4K, FAM162A, XPO1, TMEM50A, HEXB, KRTCAP2, RPS6, ITGB1, KDELR2, MTHFD1, GOLIM4, DHCR7, PRDX1, CHCHD3, MRC2, HSPA4, ZDHHC21, PCBP1, TSPAN14, COMT, EIF4A2, NT5E, HNRNPAB, NDUFS2, HP1BP3, DCBLD2, P4HB, ENDOD1, SLC5A6, LPAR1, VARS1, SLC25A1, ATP5PO, CLCC1, TPM4, TMEM33, COPS4, RER1, DNM1L, DNAJC5, ADK, SRP72, SRSF7, EIF3D, NDUFS1, SLC7A1, PSMA4, GNB1, SLC30A7, SLC26A2, PTGES3, NRP1, ALDOA, SCCPDH, PBXIP1, ATP6V0A1, ELOVL1, CAPN5, ALDH3B1, GLOD4, H4C1, HADHB, DEGS1, ABCC1, FAM171A1, IMPA1, LUC7L2, SYPL1, SEC61B, CAV2, SYT1, PGAM1, HK1, COPS3, TOMM70, HNRNPF, FARSB, PFN1, TPBG, ATP5F1A, CD151, RELL1, TXNDC5, RPS14, ARL6IP5, CAND1, YWHAE, DHCR24, ERO1A, PGLS, ABCB6, RUVBL1, PSMC3, CYB5R3, TMEM214, RARS1, DLD, IDH3A, B4GALT7, MAT2B, MYO1C, ECHS1, GANAB, COX4I1, PAFAH1B3, RTCB, SERPINB6, ATP1A1, PSEN1, VKORC1L1, EFCAB14, CLN3, ERGIC3, CDC42, SORT1, UGP2, VCP, SF3B3, SRPRA, NDUFB8, LGALS1, FUBP1, TMEM87B, SPTAN1, ATP5F1B, PSMD12, CALR, AKAP12, ACTR1A, RPS13, RAI14, RAP2C, SCP2, ATP9A, GALE, EBF2, TPP1, HNRNPR, TFRC, YWHAQ, IKBIP, GPX8, COX5A, MYADM, BCAP31, COPB1, PDIA6, HSPB1, LNPEP, SLC30A6, MCM5, ASPH, MAN2A2, RPL4, PDLIM7, TMEM205, RAP1B, FH, PLSCR1, RANBP1, RRAS2, NAALADL2, PGRMC1, ACSL3, FDFT1, LMBRD1, RPL3, AK1, SEC62, VPS26A, CYB5B, HMOX2, ANXA1, TOMM40, PRKCSH, PTBP1, PRKDC, SLC39A10, PLSCR4, ABHD2, PSME3, PSMD1, HSPA1A, SDHC, DPP3, VAC14, TAGLN2, SACM1L, HMGB2, YWHAH, NCBP1, MANEA, LBR, OXSR1, CMTM4, CKAP4, AP2B1, PRXL2A, RPS5, BUB3, PIP4P1, STAT1, ACAD9, PGM1, ECI2, HNRNPK, TMEM222, PTPN1, MVP, HACD3, GNAS, GBE1, PSME1, PCDH10, ALDH1A3, EEF2, ARL1, PYGB, SET, FADS2, SRP68, SQOR, PHB1, SERPINB8, SERINC3, MSMO1, SUCLA2, GPD2, PRR14L, ANXA5, SND1, MYBBP1A, TNFRSF10D, PRKAR1A, ADH5, TSPAN9, MGST1, JUP, CCT8, CSNK1G3, AKR7A2, ZDHHC14, CYCS, FDPS, ERAP1, HNRNPA3, PDLIM1, RPS3A, PSME2, SURF4, ATP5MK, PVR, EIF3B, SPPL2A, PEBP1, VAMP5, SPRY2, IPO5, ARPC1A, PDIA3, AHNAK, CTNNA1, SEC31A, ANO6, DHX9, SSR4, DAG1, TPI1, SEC23A, ESD, COPB2, CFL1, SPCS3, PSMD3, RPL10, SGCE, SON, SLC9A6, OXA1L, DHFR, PRPF38B, RUSF1, RAB14, CYFIP1, TLN1, TPM1, UQCRC1, RRAS, EPHA2, CTSA, TMEM231, IVD, ACO2, MAPK1, ABHD17B, HSP90B1, ARF6, MCM7, SRPRB, SCARB2, NASP, CD47, GET3, NSF, IDH1, HLA-A, RBBP4, PSMA5, ATP5F1C, TMX1, VAMP7, FAP, VTI1B, PC, CLCN3, LRRC47, CLTC, TPT1, SLC30A1, TMEM184C, SCRIB, PSMC5, PSMD6, NCLN, HNRNPA0, ALG6, HK2, FAM120A, SCARB1, DAP3, UGGT1, GOT1, HLA-B, RAN, STX10, DSTN, RHBDF1, DDOST, ARF4, CPOX, TGM2, DYNLL1, UNC45A, SLC29A1, NOP58, SSPN, NME1, HNRNPD, ACOT7, PI4K2A, SLC44A1, TWF2, JAM2, THEM6, DDX46, RPL8, PLS3, TALDO1, SLC41A3, ALDH9A1, ATP6V0A2, ACTN1, ATP1B3, OTUB1, RPL9, USP14, PDCD1LG2, RPS7, COPE, ATP9B, MTX2, SEPTIN5, CAPZB, TARS1, YIPF3, HSD17B12, SRP54, HIBADH, SPCS1, RPN1, MDH2, SPRYD7, SLC25A11, PPP1CA, CD58, SLC14A1, CALD1, TM4SF1, SLC44A2, TMEM106B, CTSD, RPS10, EEF1B2, UGDH, FKBP4, ALCAM, GLO1, CAPN1, NIBAN2, OAT, HSP90AB1, ABCD3, MFSD12, CTPS1, STAM, RHOA, ATP2A2, RPL22, F2R, TUBB4B, LEPROTL1, SLC35C1, FLNC, VDAC3, MRPS7, PSMD13, ZDHHC5, NSUN2, TMED10, MTCH1, WDR1, HNRNPA2B1, EIF4G2, CD9, TKT, RPS11, CLDND1, DHRS1, HPRT1, CERS6, ALDH3A2, PAK2, BET1L, SEC22B, FKBP3, ITGA2, WFS1, VIM, VASN, PPIA, PSMB5, ZDHHC6, FLOT2, STX7, PCBP2, GDI1, CNP, VPS35, SF3B1, RRP12, TSPAN13, CTSB, ZDHHC20, TNFRSF10B, TRIM4, KCNMA1, ZYX, PTPA, CBR1, FLOT1, UGCG, ILK, AK2, DECR1, SNRNP70, ZDHHC17, DDB1, PARK7, ARHGDIA, TSPO, MAN1B1, RPL31, EIF4B, CTSC, TMEM263, CEMIP2, PSMC6, CDS2, HGSNAT, SF3B2, PSAT1, ARHGAP1, SF3A3, TSPAN10, SERINC1, HYOU1, TMEM47

Column: mmc6.xlsx-SI_Table_5-SI_Table_5_Chx_induced_changes_to_protein_palmitoylation_and_total_protein_abundances
Caption: expected, levels of palmitoylation were affected by Chx to different degrees for different proteins (**Table S5**)  Table S5. Chx-Induced Changes to Protein Palmitoylation and Total Protein Abundances
Genes (468): GBE1, EEF1G, PFN1, NPM1, PTTG1IP, PARK7, RPL21, PDLIM5, ARHGDIA, RPL27A, HNRNPH1, MAPK1, SCARB2, ESD, RPS29, PHGDH, NCEH1, CALD1, CPD, RPL34, RGS19, RUVBL2, FAM234A, TGM2, CTSB, AHNAK, FLOT1, CD9, CD82, PRDX6, RPL19, RPS16, CTTN, SRRM2, HNRNPM, TMEM263, RPL22, RGS20, AMIGO2, PCCA, SLC2A1, HNRNPK, ACTN1, RPL11, RPL7A, LANCL1, PPIB, CDC42, ANXA6, RPL32, RPS27, PRNP, SORT1, GOT2, CSRP1, CAV1, AKR1B1, RAD23B, PPP1CA, SDC1, PSMA6, ALDOA, PTBP1, MDH2, FLNB, SNAP23, CDCP1, RPL27, TXN, EFR3A, LMBRD1, PAICS, BASP1, STX7, SERINC3, TUBB6, RTN4, MCCC1, EEF2, RPS2, PCDH10, RPS15A, TUFM, NT5E, SLC7A1, TRAPPC3, RPS6, CYBRD1, RRAS, RNH1, KHSRP, CYB5B, KIAA2013, RPS3, ATP5PO, TALDO1, SLIRP, RPS14, TXNRD1, VIM, FLOT2, COPG1, GDI2, IGF2R, ITGA3, HINT1, YES1, HLA-B, ANXA3, SLC41A3, NCSTN, XRCC5, SERINC1, RPL3, TNPO1, ATP2A2, CCT4, RACK1, ACADVL, TOMM34, IMMT, USO1, STIP1, RPS20, CAND1, RPL18A, GNAQ, NQO1, CANX, HMGB1, CUTA, SHMT2, MARCKS, DLD, VCP, RPS27L, PGD, S100A11, GOLIM4, CLTC, SEC61B, VPS35, MATR3, CORO1C, EBF2, TSPAN6, PGAM1, RPL31, HNRNPD, CBR1, RTN3, ENO1, CCT6A, LAMTOR1, PI4K2B, RPL35A, EZR, ANXA5, HNRNPL, HNRNPC, KPNB1, HLA-A, VCL, TTYH3, COPB1, EIF4A1, SLC16A3, SCAMP1, RPL18, TSPAN14, LGALS1, LMNA, TNFRSF10B, CD81, HNRNPF, DDX17, NIBAN2, SEC22B, RPL38, CSE1L, AKAP12, IPO7, ECE1, PRDX1, WDR1, NOP56, TMBIM1, RPS25, ARPC2, GSTO1, KCNMA1, RPS23, H4C1, DDX39B, RPL5, SLC1A5, PCNA, CCT5, MYOF, CYRIB, PDIA3, ANXA2, UCHL1, UQCRQ, RPS12, DAGLB, ITM2B, ATP13A3, PABPC1, MYADM, PLSCR1, SLC25A5, RPL28, SEMA7A, SLC38A2, RPL8, PGK1, TMEM63B, EIF4A2, STT3A, SLC5A6, SLC25A3, GNA11, PSMD2, ZYX, TPM4, FLNA, PLSCR3, TMX1, CD276, RFTN1, RPL29, ATP5F1A, CD46, PIP4P1, ZDHHC17, LDHA, HSP90AA1, HSP90AB1, PA2G4, CERS2, SLC44A1, RARS1, HRAS, PSMC1, PTK7, EEF1B2, GLG1, PRDX2, TFRC, ACACA, SNRNP70, SYT1, TECR, GNAI3, CD59, PC, DDOST, PFKP, MYH9, DHX9, DNAJC5, CAPN2, CAPZB, SYNCRIP, ANTXR2, TMED10, PSMA5, ATP5PD, HNRNPA2B1, RRBP1, PACSIN3, HNRNPA0, AP2B1, TKT, RAN, HSPD1, PPIA, RPL30, CD44, RPL10A, TMX3, CD63, FLNC, CCT8, DPYSL2, YWHAE, SEC61A1, ESYT1, ALDH1A3, SLC35B2, SLC44A2, PAFAH1B3, XRCC6, GNAS, SLC30A1, GNAI2, RRAS2, PVR, MDH1, PHB1, CYCS, VKORC1, PTGES3, ILF3, UQCRC1, KIAA0319L, HSPB1, CPNE3, GNA13, HSPA8, TPM3, BCAP31, FSCN1, RPL6, PPP2R1A, HNRNPU, TNFRSF10A, IPO5, RPS4X, MAN1B1, CD151, RPL23, RPS3A, F3, COPA, CTNND1, PCBP2, LAMP2, GPI, SPRY2, CCT7, NANS, CCNY, CFL1, CKAP4, TUBB4B, CALR, RPS8, ACLY, BZW1, NUCLEOLIN, B4GALT1, PI4K2A, TNFRSF12A, H3C15, CCT2, PLIN3, PTRH2, TUBB8, S100A16, NAP1L1, DCBLD2, LMNB1, NPC1, RPL14, CAP1, RPL15, UBA1, STX12, SND1, PCBP1, EEF1D, LNPEP, CNN3, CLIC1, RPL13, SURF4, SCAMP3, RPL10, RPS5, SLC25A6, HSPA5, VARS1, GOT1, DSTN, TAGLN2, DHFR, TMEM33, PSMA7, CAPNS1, DYNLL1, CYB5R3, RPL4, RPL35, MSN, ATP1A1, RAP2C, RPS11, MTDH, LDHB, ANXA1, GANAB, NRP1, HADHB, CCT3, VDAC1, RPL24, YWHAQ, ANTXR1, GNB1, ERGIC3, ZDHHC20, MT-ATP8, YWHAZ, TUBB, SCRIB, LPAR1, GALNT2, MBOAT7, CLDND1, GAPDH, PLS3, ARPC1B, SPRYD7, RPL12, TAGLN, RAP2B, UGCG, ERGIC2, YWHAB, BCAM, CLN3, ECI2, RPL17, ZDHHC5, RPL13A, FAS, IQGAP1, ELOVL1, RPL7, RPL36, HACD3, CLIC4, AUP1, TLN1, AHCY, SVIP, MVP, APMAP, TPT1, HM13, TCP1, ACTN4, SGCE, MYL6, PROCR, HLA-C, TPI1, PRDX5, VDAC2, STOM, ATP6V1A, MMP14, GSTP1, PRDX3, MGST3, SFPQ, XPO1, ARF4, SERPINB2, RPS9, TXNDC5, FASN, COTL1, ACTR3, TNFRSF10D, HSP90B1

Column: mmc7.xlsx-SI_Table_6-SI_Table_6_Cross_comparison_of_the_effects_of_HSV_and_Chx_on_protein_palmitoylation
Caption: Chx treatment revealed no clear correlation between responses to HSV and Chx (Figure S2; **Table S6**)  Table S6. Cross-Comparison of the Effects of HSV and Chx on Protein Palmitoylation
Genes (467): MYL6, RPL24, ARHGDIA, CCNY, PA2G4, PAFAH1B3, HNRNPU, RPS3A, TTYH3, YWHAZ, EFR3A, HRAS, HMGB1, CYB5B, NQO1, SERINC1, KHSRP, RNH1, F3, CUTA, HSP90AA1, VCP, RPS27L, RPL21, TMEM263, RPL18A, HLA-A, PPP1CA, RPS4X, RPL12, RPL23, TFRC, RUVBL2, CAPN2, ATP5PD, FSCN1, RPL35A, RPS23, PTK7, EBF2, CTSB, DDX39B, RARS1, CLIC4, SLC30A1, GSTP1, CD44, TPM3, GNA13, COPB1, AKR1B1, HNRNPC, IMMT, UGCG, TMED10, RPS3, KIAA0319L, H4C1, RPL7, ATP13A3, SPRY2, SEC61A1, GNAQ, XRCC6, HSPB1, RPL38, RTN3, SPRYD7, SLC25A5, STX12, GNAI2, ZDHHC20, LPAR1, ECE1, TUFM, RPL4, PSMA7, HACD3, GAPDH, SLC41A3, NANS, PPIB, PRDX3, ANXA1, RRAS2, MBOAT7, RPL15, PGD, PHB1, PTGES3, ANXA3, TALDO1, RPL14, RPL13A, CAPZB, PLS3, LMBRD1, USO1, PARK7, ANXA5, KPNB1, TNFRSF12A, XPO1, CAV1, PPP2R1A, SHMT2, PDIA3, HNRNPL, SNRNP70, PROCR, CLDND1, COTL1, VPS35, RPS12, NUCLEOLIN, PGAM1, SCRIB, PVR, RPS16, TXN, RPS6, ELOVL1, RPL19, TAGLN, RPL18, NCSTN, RPL13, CPD, PFN1, ATP1A1, CAPNS1, SCAMP3, PSMA5, TSPAN14, HSP90AB1, MAN1B1, H3C15, RPL6, ANXA2, XRCC5, MTDH, PHGDH, SERPINB2, CD46, ALDH1A3, CANX, DLD, TMX3, FAM234A, CD151, RPL11, RPS25, LGALS1, ARPC1B, SLC25A3, RPL32, VIM, RPL10A, TGM2, RPL27A, ILF3, RPS27, ITM2B, EEF1B2, RAD23B, B4GALT1, TCP1, SFPQ, GSTO1, AHCY, CBR1, WDR1, STX7, COPA, HNRNPM, TRAPPC3, NRP1, ENO1, RAP2B, RPL30, MVP, AMIGO2, RPS2, NIBAN2, MDH1, SLC16A3, PIP4P1, HNRNPA0, RPS29, LDHA, CSE1L, GOT2, LMNA, DYNLL1, SNAP23, RRBP1, RPL8, CDC42, ACTN1, PPIA, TUBB8, EIF4A1, MYOF, UQCRQ, GOT1, PRNP, HNRNPF, CDCP1, TAGLN2, TPT1, TOMM34, PRDX6, S100A11, RPL22, TNFRSF10A, SYT1, SLC5A6, CLIC1, CCT4, UCHL1, RPS11, CD82, TMEM63B, SURF4, PTTG1IP, IGF2R, NCEH1, ACTN4, ZDHHC5, SLC44A1, KCNMA1, FLNB, CCT8, MATR3, SCAMP1, HLA-C, FLOT2, PTRH2, PACSIN3, SVIP, RGS19, PFKP, NPC1, CTNND1, SLC2A1, PCBP1, IPO5, HSPA8, TUBB4B, TMBIM1, ECI2, CYBRD1, ATP6V1A, RPL3, LMNB1, DHX9, CD9, PLSCR1, AUP1, ACLY, PRDX2, AKAP12, HNRNPH1, RGS20, SYNCRIP, UQCRC1, CCT7, MDH2, CD81, BASP1, TPM4, ACTR3, TSPAN6, RPL31, YWHAE, MYH9, YES1, ALDOA, NPM1, GPI, SCARB2, SLC1A5, CYCS, SRRM2, TXNDC5, TLN1, HM13, DNAJC5, TECR, TNFRSF10B, CALR, PI4K2B, FLNA, RPL34, IQGAP1, PDLIM5, PABPC1, CD63, ZDHHC17, ANTXR2, S100A16, PRDX1, ATP2A2, ACADVL, MAPK1, DCBLD2, DHFR, RPS15A, RTN4, NOP56, CCT5, ANTXR1, RPS9, RPS5, RAN, KIAA2013, RPL29, PCNA, LAMTOR1, VARS1, RPL17, FASN, PGK1, GANAB, RPL10, BCAP31, YWHAB, ITGA3, FLNC, ARF4, RPS8, AHNAK, STOM, CNN3, TUBB, GNAI3, EIF4A2, CPNE3, SLC44A2, CAND1, CSRP1, HNRNPK, CTTN, CYB5R3, VCL, ACACA, DAGLB, CLN3, NAP1L1, RFTN1, TPI1, EZR, CAP1, GDI2, GNAS, LAMP2, CCT2, PRDX5, MSN, RAP2C, TMX1, CORO1C, SERINC3, RPL35, LDHB, SORT1, CKAP4, DDOST, LANCL1, CERS2, RPS14, SLC38A2, RRAS, CYRIB, PI4K2A, YWHAQ, PSMC1, RACK1, VDAC1, TXNRD1, ERGIC2, ATP5F1A, MGST3, HSPA5, DSTN, GNB1, TKT, SGCE, CFL1, SEMA7A, GOLIM4, HSPD1, CLTC, SLC25A6, PSMA6, BCAM, DPYSL2, EEF2, SEC22B, CCT3, EEF1D, STIP1, MMP14, MT-ATP8, PAICS, RPS20, MYADM, ESD, TNFRSF10D, SEC61B, ARPC2, HNRNPA2B1, DDX17, PCCA, APMAP, RPL36, COPG1, CD276, SLIRP, GALNT2, HNRNPD, MCCC1, VKORC1, TUBB6, SLC35B2, TMEM33, NT5E, ANXA6, SLC7A1, BZW1, GLG1, CALD1, PC, PLIN3, EEF1G, UBA1, SDC1, FAS, MARCKS, HADHB, ERGIC3, PCBP2, SND1, PCDH10, HSP90B1, VDAC2, FLOT1, ESYT1, AP2B1, PSMD2, CCT6A, HINT1, STT3A, PTBP1, GBE1, PLSCR3, CD59, ZYX, IPO7, RPL27, LNPEP, ATP5PO, RPL5, RPL28, RPL7A, GNA11, TNPO1
